Paper: PMC10264655
Source: Rummagene, which extracts columns of genes from supplementary tables. Genes are given as human symbols even where the study used another organism, and not in the table's order.

Column: fped-11-1184940.nxml--Function
Caption: sequence A (MICA), and Ephrin A3 (EFNA3). Differentially abundant protein biomarkers are summarized in **Table 2**  Details of differentially expressed proteins in the serum of neonates with NEC relative to controlsCCL16IGHA1 IGHA2CXCL6COLEC12GCGEFNA3MMP13MICAAFPCGA CGBFTCD
Genes (9): MICA, GCG, AFP, MMP13, CXCL6, COLEC12, CCL16, EFNA3, FTCD
